Paper: PMC3107791
Gene lists read by software from the paper's tables and supplementary files (Rummagene). Names were converted to human gene symbols, whatever the organism studied; row order is not kept.

Column: 1748-717X-6-42-S3.XLSX-Sheet1-Additional_file_3_Genes_differentially_regulated_between_bleomycin_sulphate_treated_and_mock_treated_fibroblasts
Caption: fibroblast cultures. Of the statistically significant differentially expressed genes (false discovery rate = 0), 97**3**  Additional file 3Genes differentially regulated between bleomycin sulphate treated and mock treated fibroblasts. Paired SAM analysis of bleomycin sulphate treated and mock treated samples was carried out using 16 fibroblasts cultures (8 radiation sensitive cases and 8 matched controls). 973 genes were up-reulated and 923 genes were down-regulated in bleomycin sulphate treated compared to mock treated fibroblasts  Click here for file
Genes (1823): ST3GAL5, YKT6, PLP2, SH2D5, ARHGAP22, ZNF605, DNAJA4, WNT5B, GFPT1, TUT7, ZC3HAV1, ZNF691, GMNN, TNFRSF10D, MPC1, MCRIP2, SEC11C, KIF20A, FLOT2, RBBP6, ACSL1, NOL3, SORT1, PERP, SIL1, HPRT1, RPUSD4, RNF14, MED30, NRG1, ENOX1, ABHD2, SERPINB1, CHSY1, APOD, NCSTN, SPP1, HJURP, NTNG1, DTYMK, CSTF2T, MFSD11, KCNMB4, GINS2, FAM120A, HMGN3, MAF, PODN, GLT8D2, STING1, GALNT11, KCTD12, BLOC1S2, C6orf89, PON2, C3, AFF4, NIBAN2, VASN, LRRC8C, CTSC, TK1, PAPSS2, CRIM1, USP13, GHITM, SH3BGR, C3orf52, IP6K2, PTER, PCOLCE2, RGS10, MAD2L1, HMGCS1, TRIM22, GOLGB1, SECISBP2L, ZBTB8A, H2BC5, USP1, NELFCD, TMEM35A, PPT1, BAG3, TCEAL7, POLR2G, ORMDL1, ARPC5L, HMGB2, BBS9, MID1IP1, RFC3, ARRDC4, POGLUT1, TBC1D8B, DYRK3, EMC1, LGALSL, PIDD1, RYBP, FAS, COQ2, SMARCB1, KIF3A, CREB1, PSIP1, ATP6V1D, BTG2, CXCL12, SYS1, GALNT5, SRSF3, HNRNPM, SSR2, IDUA, ZEB1, PPP2R5C, TLR3, NIPAL3, BRCA1, SLC1A5, CASP1, MMP3, MRPL9, KLHL21, GALNT16, FOXM1, LRRC20, TUBB, KIF1C, POLR1E, AMMECR1L, H2AZ1, TMEM168, TMEM217, OLFML2B, SREBF1, TIA1, PEX11B, VEGFA, PPP5C, PRPF38A, UGP2, SNRNP27, TNFRSF12A, ATP5F1A, AHCYL2, GLIS3, PEX13, DNAJC16, GGACT, TSPYL2, PLAAT4, BRWD1, SUGCT, CDCA3, UTP25, PIMREG, CRYBG3, RAB34, TRAP1, SPRYD7, RPL22L1, SGCB, KIF2C, NDNF, TOR1AIP2, OSBPL8, UBE2E3, DUS3L, CDC73, GPC1, BOC, ATF7, FXR2, NSD2, TM9SF1, BLCAP, FKBP4, APH1B, FUCA1, FAF2, CYB5D1, BKGD, EMILIN2, IDH3A, KCTD18, CCN3, DNAJC24, SHCBP1, CCDC9B, LDB1, RMI1, ATOSA, USP38, FBXO11, ECPAS, NAV3, BPGM, SPPL2A, ABRAXAS1, HRAS, PSMB5, ATP23, FN1, CCNB2, VAMP1, CENPN, KIF18B, BCL7C, ARHGEF6, STX6, PSME3, ATP6V1H, FKBP1B, TOP1MT, TNC, DZIP3, UHMK1, HSPA4L, APOBEC3B, THBS2, PBK, KRT7, ELOVL5, COL6A3, MRPL49, DNAJB4, PIGP, MFF, TMEM170B, BLOC1S1, SMCO4, EIF4A3, PROSER1, STX12, DHTKD1, PRKRA, TP53INP1, WIPF1, ALMS1, UCHL3, MT1E, BIRC5, FBXO32, SUN1, STXBP1, POMGNT1, METAP2, TSR2, DSP, WDFY1, ELOVL6, THBS1, ULBP2, RALGAPB, LPXN, SH3BP4, DEK, LMBRD2, LSAMP, WWC3, NASP, STMN1, RRAD, RNF25, MKLN1, CTDSPL, APOL3, SLC6A8, TMSB10, YWHAG, MPC2, CDKN3, PCBP2, ATOX1, RPS6KA5, PTPMT1, VAPA, SLC66A2, TRIAP1, ZFAND1, SSPN, XRCC1, ABHD14A-ACY1, SETBP1, WDR77, TRDMT1, MORN4, RAB1A, RNF144A, JKAMP, SELENOH, SQLE, DDR1, CLCA2, LDLRAP1, ANKRD35, GAPVD1, ARFGEF1, HACD1, CRY1, IFITM2, B4GALT6, MAP2K3, GEM, TEPSIN, COPS7A, SMARCE1, MSL1, SSRP1, PTGS1, UQCC5, CCNA2, IRX3, TMEM18, TSPAN10, ZBTB43, DDA1, AMPD3, MDM2, SYNGR2, CCNDBP1, C21orf91, NFASC, POLH, EIF2A, TRIM6, TTK, OXSR1, DTNBP1, SLC18B1, MGAT1, PIEZO1, IFNAR1, ACSL3, RPL13A, CAMK1D, RASA2, CCDC90B, GPC6, TBC1D5, LIPA, PPP3CA, COX14, ORC6, DFFA, PRKAR2B, FARP1, SCCPDH, SMIM15, AMPH, CSF1, ELK1, ATP6V1E1, PLK1, MAP3K4, FABP3, ATP6V0C, TMEM59, SMARCD2, MIS18BP1, TSPYL1, GLRX, IGFBP3, MGMT, RABGGTA, ADAMTSL4, CDK19, ADH1B, CD82, KCNJ8, AEBP1, DDX46, GNPTG, PRIM1, RAB11FIP2, EMILIN1, ZNF672, DTL, B4GALT3, PTGFR, RPP14, OLFML3, ANKRA2, PSMC3IP, PGRMC1, AURKA, GOLT1B, NHSL1, GSE1, INHBA, PCNP, HPS5, DUSP3, EDEM3, BLMH, TXNDC9, RSF1, THOC6, CELF2, CLTB, MARCHF6, ASNS, P2RX5, FECH, PYCARD, BST1, CPPED1, NAPB, CAPRIN2, C5orf22, PITX2, CISH, PUDP, SLC31A2, HADH, ACSS3, EPAS1, SCLT1, PPP1CC, GABARAPL1, DHDDS, RAB31, PIBF1, ACAT2, CTBP1, MMAB, TP53I3, UBALD2, CD320, NFAT5, TACC3, UBE2G2, KIF3B, ZNF622, SLC41A2, PLCB4, RAD51AP1, FBLN7, FDFT1, ANK2, ADAT1, MICAL1, SCOC, CSRNP2, PSMD10, AK1, PCDH18, YPEL5, ALG13, KHDC4, RBM18, GRB2, PTS, SGPP1, BNC2, SDF2, PLPP5, CDC25B, ISLR, DPYSL2, SLC25A4, CPNE2, CHD9, MCMBP, YBX3, KATNAL1, METTL4, HSPH1, TOP2B, ANP32E, PLPBP, TBC1D15, GLUL, VWA5A, MAMLD1, COL16A1, PDRG1, OXCT1, PRTFDC1, LPAR1, FOXP1, GSK3B, CENPF, MDFIC, ZNF575, NAP1L1, PCSK9, RFC1, FTH1, TLE4, WDR18, NDC80, BTBD10, GNPTAB, IL17RB, P2RX4, MALT1, EXTL2, CYB561A3, HSPB8, TRUB1, NUDCD2, TACC2, FAM13A, DNAJB9, EMC7, SOCS4, CLIC2, CDC50A, TOR1A, JCAD, UBE2Q1, SMAD1, TAGLN2, PTPN13, DPT, PJA1, SMPD1, CDK6, NELFB, NAA25, TRIM23, NDUFAB1, ICE1, VPS51, DNM1, H2AC11, TUBA1A, PAAF1, ADH5, AK4, PPP2R5B, RAI14, TMEM176B, BYSL, ATG12, B9D1, PIGZ, ARPP19, DAGLB, SENP5, ZNF337, BBS7, TCTN3, PKD2, C5orf24, ZNF416, PINK1, ATOSB, CDK4, PCF11, FEN1, MR1, TMSB15B, SIGIRR, SLC35E1, RORA, DBF4, RTP4, MRPL16, PHF19, RIPK3, SLBP, MYO6, ZMAT3, RGS17, RANBP9, ACAD8, GLYCTK, PITRM1, TEKT4, PREPL, NOD1, SLC25A20, MCUB, ATF5, TMTC3, FGF2, ENTPD7, DAB1, MCC, ABI3BP, SLC22A4, ZNF502, CHEK1, SLC52A1, GEMIN2, HMGXB4, TMEM138, PSG5, APPL1, PTN, VEZT, PKIG, MOSPD1, KRT34, KDM2B, ANO10, SUMO3, MVD, MRPL48, CLPTM1L, C1GALT1C1, MT1M, AVL9, SLC41A1, ARL8A, NFE2L1, H2AZ2, CALCOCO1, TANGO2, NUP37, CFDP1, RNF138, PLSCR1, VPS33B, PI4KB, MC4R, CDC14B, CNTN3, NGRN, C1orf52, CBX5, PGM2, CCDC93, ZC2HC1A, DNAJB14, TRIM8, NGF, C1QTNF1, ARL8B, GFM2, RRN3, P3H1, RBFOX2, CDC50B, TIMMDC1, BTBD3, OCRL, NARS2, CYLD, ATP6V1A, PLXNA3, AARS1, FDXR, BRF2, EEPD1, HEPH, SMARCA1, CDH18, TMCO1, PTMA, CRYZ, CLCC1, SYTL2, TMEM131L, CEP57, ADCY6, CEPT1, LAMP1, TULP3, CABIN1, PDLIM4, RUVBL2, CDC45, GOLGA8A, GSDMD, PRKAB1, AKAP12, MSMO1, FAHD2A, BTRC, GBP2, PLXNB2, NSMAF, ZMYM6, HEATR6, PRXL2C, ANP32A, TRAPPC6A, SGMS2, SERPINF1, AKAP7, RMI2, HAGH, DMAC2, PPL, GNPDA2, SLC9A6, DNMT1, RPAP2, SLC35A3, TRA2B, TM9SF4, PPP1R3C, CNRIP1, TIFA, MCFD2, MIEF1, CEP55, METTL13, ARSA, SSX2IP, CHPT1, EXOC2, TRPC4, BZW2, SLC35G2, POLG, ABHD5, OSBPL5, GNA11, SERPINB2, PAMR1, CLCF1, MTHFD1, METTL8, ZNFX1, KCTD1, GAS6, CD55, WIPI2, UBQLN1, RAB21, MZT2A, MYBBP1A, ZFYVE27, ADCY4, SRSF4, SERPINH1, GPR155, PHTF2, MNS1, STXBP6, DPYSL3, CD44, DGKZ, GSTA4, CENPH, DGKI, TGFBR2, AXL, PLAU, GFPT2, PGAP6, YEATS4, NFIB, RACGAP1, XPR1, HCFC1R1, EXOSC4, NME7, SEPTIN10, MYH10, TMTC4, CPEB2, VWCE, ZNF317, UBE2C, PDGFRL, TBC1D1, PPARG, SPIN4, SH3KBP1, KHDRBS3, RTL8C, ANKRD29, SEPTIN11, ETHE1, WDR47, C2CD5, C1orf21, KMT2E, LDB2, RSRC1, PPP1R10, THRB, MSRB3, RCAN2, ZNF362, MAP1LC3B, INTS7, NOP14, MAOA, KARS1, APTX, RC3H1, ALDH3A2, IL17RC, SPSB1, PSG9, BTN3A1, MEIS2, CLEC3B, MAGOH, NOP16, BLVRB, SVIL, SLC9B2, BNIP3, KIF22, CFAP68, FBL, TGFB1I1, FHL1, RAB43, GLS, SLC4A7, TSPAN6, PCCA, CERS5, STAT4, TRIB3, DYNC1LI2, SLC30A6, NDUFA2, ALAS1, APCDD1, ASCC3, SLC35E3, EXOSC8, UBAC2, NOP10, FZD1, GALNT12, TAF13, PSD3, LAMB1, MCOLN1, UXS1, AKR1C2, STX3, DOK5, MKKS, CBX6, CD59, IGFBP7, LYNX1, IMPA2, PAFAH1B3, GULP1, PTPRF, PRKAG2, CEP70, SLC11A2, GDI1, ASF1A, LARP4, TCF4, TPM1, SLC44A2, STAG2, ZNF367, MOB1A, CFLAR, GHR, NFIX, FZD6, PPP3CB, MAPRE2, KRAS, HMGCR, MCM6, LRRC15, TIMM22, DUT, ACTRT3, PLA2G4C, POLA1, HMGN4, CHN1, MVB12A, SKA2, ATP6V1G1, ATP1B3, EPHX2, TNFAIP1, SALL2, ECI1, C17orf58, TSPAN3, PSTPIP2, NCALD, TOR1B, EEF2K, MOAP1, TNFSF9, IVNS1ABP, EI24, TBL1X, RADIL, CDCA5, TCEAL1, FBXO5, ADD3, SULF1, OSTM1, LOXL1, ATP6V0E1, RGMA, PIGC, SLC38A9, ZNF627, COL5A1, YIPF6, SPRING1, ZNF618, SMARCA2, DNAAF5, HYAL2, NCOA7, TGOLN2, HACD4, AKNA, CCND1, PDGFRA, RAB11A, EZH2, ASTN2, IFT20, KPNA1, DDX24, BTN3A2, BMERB1, PAFAH2, IFT52, KIF23, UBE2T, SLC47A1, HSPB3, FBXO22, RCCD1, CDCA2, SLC2A4RG, FLAD1, ERGIC2, PCK2, BTN2A1, SRP19, BTN3A3, WLS, DENND2A, ADGRA2, DRAM1, RAB18, EAF1, SLK, LRIG3, SECTM1, PLA2G15, PPIF, SCO1, KIAA0232, CPSF6, FICD, PPP2R3A, ARFGEF2, LRATD2, SNRPB2, ISCU, EXPH5, SLC35B4, MCM2, DBI, STAG1, C1R, ATP9A, PDGFRB, SESN1, CCDC28A, MRPS27, DKK1, AKR7A2, ABCF2, KIAA1191, CACNB3, ADAM12, SNX9, TIMP1, BECN1, SHMT1, NFX1, FBXO9, TIMM17A, PTP4A1, PM20D2, ARIH2, BSDC1, CENPE, ARL4D, KRT19, MTIF2, ZNF280D, SH3GL1, MRPS10, STOM, TMEM50A, ISCA1, BLTP2, UNG, HAUS1, IGF2BP3, COQ6, LTO1, ZNF638, PRKAG1, ACTL6A, KRTAP1-4, GASK1B, NPLOC4, RUSC2, ECH1, ZNF419, MCM7, MFAP2, SP3, DDB1, TRIP13, SS18, PFDN4, CDC37, FOXF2, TRIM32, CTDSP1, SLC15A4, AKR1C3, DOCK10, TMEM245, RAB38, RIOK3, CSAD, IFI16, GPBP1, FAM217B, SPAG5, SERTAD1, REV3L, DMAC1, YRDC, ZNF639, WARS1, MMAA, OAZ2, ANKRD52, PTGFRN, ACOT8, LONP2, PGM1, AP4E1, EDEM1, LSM7, CLGN, DNAJC5, XPOT, ALCAM, ATP6V0B, TEX2, ATP11C, TMEM119, HMMR, PELO, SNX5, SLC39A6, RAB3B, PPP1R15B, SLC35D2, CDC20, SOX12, TSPAN13, SH3RF1, TMEM208, ADAM33, PKDCC, ERC1, H1-2, MMP1, CAND1, CLIP1, RBM23, ZBED3, WAC, NFKB1, CRABP2, PPP1R3D, TCF3, MMUT, CCDC51, PPP1CA, AGPAT4, PRDX1, CKS2, CDKN2C, GNAI1, EVL, FAM199X, ZNF654, SGIP1, ANP32B, ELF4, PHF14, TOP2A, AARS2, STEAP2, ATG4A, COL3A1, CERS2, BUD13, H2BC21, TMEM39B, SUPT7L, SPATA18, CABYR, MFSD1, ALDH9A1, STK17A, TMEM123, SLC7A11, TM2D1, MED16, SLC25A28, CDC42SE2, DEDD2, AGTR1, FHL2, SEPTIN6, LRP11, TBC1D8, SELENOW, LGALS1, GDF5, NCAPD2, CREB3, F8, KCTD5, FANCE, SRSF7, NADSYN1, NT5DC2, VAMP3, SELENOK, RNASEH2A, TRIM47, MRPL44, NINL, GM2A, H3-3B, NIPA1, RASAL2, HYLS1, SLC9A9, SGO2, TTC27, EFNA5, FH, OSBPL1A, TM9SF3, SLC25A30, LGALS3, OSBPL2, RND3, HNRNPA1, IGIP, MELK, NTPCR, DDIT4L, NDFIP2, CENPK, TNFRSF10A, TLK1, SMG7, SLFN12, RRM2, PFAS, CIAO2A, PLOD2, CEP15, AKIRIN1, CBX1, RAC2, GALK1, ELL2, INKA2, RUBCNL, MARCHF4, PSMD14, ITPRID2, RNF112, PARP1, MRAS, CDK1, SLC2A1, DCUN1D3, CRBN, C1RL, STAM, MSX1, PDE6D, ZMIZ2, PSRC1, ZNF521, TXNRD1, MVK, ITFG1, SELENOT, LRPAP1, TNS2, IFT80, EVC, LDHB, ALDH7A1, PRNP, PRADC1, VPS54, COMT, AACS, ACTR10, BBS12, MYLIP, EBPL, ACOX1, NCS1, USO1, CD9, S100A13, UBFD1, SULF2, CHST10, LTBP1, ZNF184, RGCC, CCND2, TMEM45A, UTP3, ATRIP, TMCO6, NRM, DIPK2A, ATP6V1F, AASDHPPT, FANCI, PDCD6IP, DCPS, CKAP2L, CDKN1A, CENPW, TCF7L1, UBE2E1, KCNC4, CDH10, COPS4, UTP4, CUTC, MTMR4, STC2, H2BC4, FRMD6, WDR54, HERPUD2, NABP1, RABAC1, CLN8, PSMC4, ERMAP, ZFAND2A, TUBA1B, MAML1, BARD1, MSH2, PITHD1, SLC35D1, TRAM1, XPC, CYB5R1, SLC38A2, MOSPD2, DCAF17, TSG101, PKN3, PIGN, CIT, LIPC, RAD51, ARHGAP26, HUS1, LTBP4, SFPQ, SRPRA, STYXL1, SEL1L, GLRB, YES1, PTRH2, CADPS2, NSMCE4A, TP53RK, HCCS, FBXW7, NMI, SF3A3, POGZ, H4C3, ADAMTS1, SHQ1, PLIN3, PHPT1, FZD7, STEAP1B, PVR, TAF5, THAP6, RNF141, TBX15, ZFR, GGH, CNST, UBE2A, CCHCR1, STAT1, STOML2, THAP11, ZNF692, GUSB, IGF2R, MIEF2, CBR3, TCEA3, RAB22A, ATP6AP2, NADK, ADRM1, VTA1, SNX21, EEIG2, PLK2, NCAPG, NPDC1, ZCCHC24, SHMT2, SUPV3L1, BCL2L13, GLA, YAP1, ATP13A3, SERPINE2, IL13RA2, NUDT11, SLC43A3, TMT1A, THAP12, MIGA1, TLCD1, LAPTM4B, SAP30, ATRN, ACER3, DHCR7, ARL13B, DHX40, RIC1, DVL2, GPSM2, UBE2W, BAALC, TMEM127, ZDHHC6, ZCRB1, AEN, B3GALNT1, PTMS, AMOTL2, ZC3H8, ASB6, ABAT, BICD2, DTD2, GCC2, USP3, SRSF2, ERLEC1, NAGA, ANKRD37, GSTO1, IDH1, DLGAP5, CTCF, UQCC1, POPDC1, PNO1, SMC4, LARP7, COG1, FBXO33, TONSL, HSD17B11, TMEM68, CZIB, RER1, MTMR1, PRKAB2, CSTA, DAD1, EPOR, BUB1B, OSBPL6, FSAF1, BRIX1, RANGAP1, TCP11L1, OSBP, NAT14, ID3, OLFML1, NUSAP1, GUCY1B1, MIS18A, CEL, STIL, PEA15, VSTM4, EIF2B2, SOD3, CDCA8, SRI, NACC2, GTPBP4, NUCB2, ZMAT2, MTFR1L, EIF4EBP1, CIZ1, TUSC2, IPPK, CDCA7L, GOLM1, RMDN3, REXO5, DOCK11, ARHGAP24, ACO2, KITLG, PRSS23, HNRNPD, PHLDA3, STRIP1, CCL26, BIN1, KANSL2, PRC1, PDLIM1, CARD8, KHDRBS1, PLPPR4, LZTS3, CAB39, HDGFL3, ZNF274, JAG1, TRERF1, MAP2K1, HLX, GDNF, EPB41L2, VIT, CEP19, ZNF22, CES2, TMEM248, NFIL3, VPS37A, MARCHF2, PPFIBP1, PTTG1, FBLN1, ENTPD4, CTTNBP2NL, TNFRSF10B, ORMDL3, HTRA3, SKAP2, KCTD3, ZDHHC5, PSMB8, PPM1D, MTRR, AKR1A1, THYN1, SLC7A6, COQ10B, ZNF79, PARD6G, GBP1, SNAPC5, DENND4B, CEMIP2, FAM241A, MTMR2, CDC42EP5, FDPS, ALDH6A1, ADAMTS5, FSCN1, OSTC, KCNK6, PRKCI, ANLN, H2AC6, KLHL27, SLC30A1, ASPH, MYLK, NSF, ETFDH, NDUFC2, GINS1, SMC6, PEX19, MAGI3, OGFOD1, PDE12, UMPS, CCN2, PLPP1, BCAP31, CBS, PKMYT1, SESN2, ATP6V0A1, NINJ1, TMED4, H1-3, PRPS2, ETF1, BBLN, MTG1, KLF2, EML1, CDKN1B, GPN1, VKORC1, LIMK2, MCM5, GSTM4, ADIPOR1, NUDT21, ATG13, HAUS4, TSHZ2, RRM2B, MCUR1, LAMC2, SSR3, ODR4, CAPN3, PLEKHA5, RETSAT, TCF12, DGKA, KIF11, SLC16A2, SNX11, ARL6IP1, UBA7, ST6GALNAC5, PLEKHB2, EEA1, POLR3E, LTBP2, RBM43, IAH1, TNFRSF10C, CENPA, EPS8L2, TMEM33, ANXA11, SMDT1, CD36, BORA, MRPL10, UGCG, GPHN, PAPPA, HNRNPF, MMP2, CCNB1IP1, NXN, MAGEH1, IRS1, KIF4A, RRS1, PTGES3, RBBP7, RPL37, LACTB, PIK3R3, DCTN5, UQCR10, ADIRF, FAT1, HNRNPUL1, DUSP4, DAP3, TELO2, REXO2, PTGR1, KIT, LEPROTL1, AK3, PSAP, FOLR3, FADS1, ANKLE2, LBR, DEPDC7, USP9X, SRPX, UBE2Z, PCOLCE, NAPRT, DCBLD2, BMP2, PTEN, SPATA2, VIM, EPG5, FLRT2, DAZAP1, WDFY3, CC2D2A, ABHD17C, TUBA1C, DESI1, ITIH4, PIP4K2A, SNRPA, SCARA3, FAR2, CLU, NIPSNAP1, NCOA3, MGARP, POLE2, SUSD6, ARSB, RNF150, ZNF395, THY1, EPDR1, PSME1, ADNP, SEC23B, GABARAPL2, ABRAXAS2, ETNK1, CFAP20, ORMDL2, UFSP2, H4C8, EIF2AK3, TMEM9B, TPX2, GADD45A, STX16, CAB39L, SLC33A1, CCNI, ABI2, AZIN1, RFC4, HRH1, STARD5, GALNT2, CRYBG1, C9orf40, RGS4, MTARC2, SLC9A7, NUDT1, RHBDF2, DNAI3, TMEM106C, NMNAT1, TDRD3, METAP1, ZWINT, TAOK1, ELOA, SET, NR2F2, PHGDH, TMCO4, POLD3, CAPZB, GAS2L3, ACSS2, RNF19B, COLEC12, USP6NL, TNFAIP3, PPP2R1B, VPS39, LIMCH1, PYCR1, PRMT6, UCHL1, RBM17, PMPCB, BEND6, NFIA, H2AX, ZBTB24, APBB3, RDH10, BRAP, MCEE, PPM1A, XBP1, FGFRL1, GABBR2, DNAJC6, IDS, COBLL1, TUBGCP4, TMPO, CAVIN3, CREB3L4, TES, SELENBP1, TIMP3, MAFK, MZT2B, SKP1, COL8A2, FAM20B, SACK1D, NAT9, LAMC1, GDF15, PHF3, TIGAR, ARV1, ARF4, CASP7, CALHM2, RTCA, OSBPL3, BCL2L12, GALNT7, ASF1B, BCHE, RSBN1L, PCLAF, NUP54, CD46, PIGG, TCF19, RABIF, SEC61A1, ABL2, SERPINI1, MRPL1, POLQ, BAIAP2L1, RAB27A, ADGRE5, TXNDC16, TRAF4, CCNG1, SAT1, MPZL1, ZBTB44, PPP2R5E, GORASP2, DPH3, NCOA1, PXK, NCAPG2, RNF114, PAWR, PLK3, SLFN11, SKA3, COL13A1, BAMBI, SIAH2, PTPN1, TPRG1L, GPR107, SGCE, IFT122, CCNB1, RAB5IF, CDKN2A, NTAQ1, CPEB4, CNKSR3, BCL2L1, LURAP1L, DAG1, DALRD3, FYRD1, RAB42, MKI67, GPN3, SLC44A1, TNFRSF1B, FAM174A, PAQR8, CUL4B, NRBP2, TCAIM, PAG1, WDR48, BAG1, CBX3, LPIN1, ATP5MC2, SPR, FAM167B, HSPBAP1, DECR1, PMEPA1

Column: 1748-717X-6-42-S3.XLSX-Sheet1-Unnamed_1
Genes (1781): FHL2, TMSB10, SP3, PYCR1, MRPS10, FADS3, SLC35E1, ZFAND1, SELENBP1, TAF5, OSBP, RNF150, GLUL, PHGDH, RABGGTA, MKKS, NUSAP1, H2AC6, VMA12, GDI1, THOC6, CCDC90B, FABP3, SLC35G2, MSH2, BECN1, UBE2T, TANGO2, EMILIN1, BTRC, NOD1, PTGR1, WIPI2, PITX2, SEC23B, CPEB2, CRIP1, GNAI1, SPRING1, THAP12, NTNG1, RMI2, CDC37, SNAPC5, DAZAP1, SH3KBP1, SNX21, ZNF639, MAFK, ZMAT2, GULP1, RBBP6, TLCD1, RTP4, PDLIM4, BNIP3, EEIG2, BCAP31, UTP4, CKAP2L, C5orf24, GNPDA2, GSDMD, FLOT2, BMP2, NIPA1, RCCD1, GLIS3, TCEA3, GPC6, PKMYT1, ZC3HAV1, ZNF362, GNA11, FBXO22, EXTL2, AKAP7, OLFML3, SFPQ, STIMATE, BSDC1, CAPRIN2, FOLR3, H2BC9, C1orf52, F8, ALDH6A1, ACSL3, GOLGB1, ACSL1, TBC1D1, CTTNBP2NL, WDR77, HMGN3, LRRC8C, ZNF502, ATP6AP2, TIMMDC1, FDFT1, TOP2B, SLC2A4RG, CCND2, SELENOW, RAB1A, ORMDL1, CAVIN3, C3, IFT122, CHPT1, PIP4K2B, BMERB1, TOP1MT, HNRNPD, ATP6V0A1, ZBTB44, LOXL1, CDK19, CTCF, HACD1, RHBDF2, COQ10B, DEDD2, ALG11, FUCA1, TMEM50A, MFAP2, SUSD6, GDNF, NUDT11, ISCU, PIBF1, NOL3, TMEM33, CBR3, EMC7, PLOD2, ZDHHC5, CTDSP1, THAP6, RGS17, PITRM1, RAB38, PLXNB2, SLFN12, CRABP2, CSTA, FKBP1B, RNF25, SDF2, RUBCNL, EBPL, TBL1X, ATG12, GNPTG, APBB3, BRAP, MAMLD1, NARS2, PCSK9, SLC39A6, GTPBP4, POLA1, MAF, MT-ND5, MRPL44, TRIAP1, FBXO32, LDB1, PIP4K2A, SALL2, ARV1, OGFOD1, TNFSF9, PPIL3, C9orf40, UBFD1, HNRNPUL1, ZNF692, TUBA1C, BBS12, RAB42, LRATD2, PDGFRA, KCNC4, TMEM39B, SMCO4, CFAP45, MAP2K1, TSG101, CDC73, MPC1, PHTF2, ASPH, TRAM1, PPP2R5C, DNAJC5, ANO10, TSHZ2, NDUFA2, PRKAG1, TP53I3, PRKRA, EPS8L2, FH, BBS7, SGPP1, ACO2, BLVRB, KRT7, CSRNP2, PDE6D, SOCS4, H2AX, INHBA, DTNBP1, DDB1, WNT5B, GALNT7, SLC7A11, UHMK1, RNF14, CDKN2A, LARP7, SPRYD7, PTER, MMUT, RDH10, HYAL2, ANKRD35, CHD9, DKK1, SH3BGR, CDC25B, LIPA, FANCG, COLEC12, YKT6, METTL4, OCRL, PKIG, ZBED3, LSAMP, PLAAT4, EPDR1, ABCF2, ULBP2, CCNB1, MRAS, ALAS1, MDFIC, LIPC, LTBP2, ITPRID2, DNAJC24, AKAP12, NFIX, AMOTL2, DBI, NFIB, KHDRBS1, MZT2A, NDUFC2, CPNE1, MYLIP, PGAP6, NUDT1, SLC25A28, RBM23, PPM1A, CHSY1, CFLAR, ZBTB24, HSPBAP1, EML1, AMMECR1L, TCF12, RUSC2, YRDC, PSMD14, GRB2, ERMAP, MEIS2, RPL37, BTN3A1, ATF5, CD320, P3H1, DENND2A, ATP5MC2, CCNG1, PDGFRB, TM9SF3, C1orf21, RAB27A, MRPL48, TIA1, SSR2, TNFAIP3, VPS37A, ERC1, SLC43A3, MCUR1, CCNDBP1, BTN3A2, MARCKS, GEM, LAMC2, RGMA, CABYR, RAD51AP1, RASAL2, SOX12, ZNF419, LPIN1, PCF11, TIGAR, PMEPA1, RGS4, SCARA3, POLR1E, AMPD3, CENPE, ARIH2, SLC25A20, ITGA1, SNRPA, GCC2, TAX1BP3, GADD45A, TACC2, NUCB2, KRAS, VKORC1, KRT19, ATP6V1E1, TGOLN2, PDRG1, SET, MRPL1, PEX13, SERPINB1, UBE2E3, NUP37, STX3, TRIM8, CEP15, H2AC11, SPR, NRM, COQ6, OSBPL2, PDGFRL, MCC, LRRC20, PLPBP, KIFC1, SLC16A2, SCO1, NAA25, BKGD, XPR1, KIF20A, LAPTM4B, KCNMB4, VAMP3, UFSP2, CCN2, OSTM1, COL16A1, PTGFRN, ADCY6, ALDH3A2, PM20D2, OSBPL6, ADAT1, RER1, PHF14, PSMC3IP, ANP32B, PIK3R3, CD55, PIGZ, ASF1B, MMP1, TRUB1, RRM2B, MYH10, SORT1, DUS3L, GANC, SSR3, DBNDD2, MAML1, PCDH18, SLC25A30, ABHD17C, PIMREG, DAP3, SLC44A1, PI4KB, CDCA8, DUSP4, MIS18BP1, UQCC1, PVR, CHN1, FAM13A, ATP5F1A, ZFAND2A, NTPCR, DNAJA4, BUB1B, ABI2, MAD2L1, KDM2B, LTBP1, RRN3, TIMM17A, AZIN1, STXBP6, SNX11, MYBBP1A, MICAL1, DFFA, VPS33B, APTX, PREPL, UXS1, KIT, BLOC1S1, NCAPG, DUSP14, BST1, PEA15, MCUB, RAB21, TMEM45A, PTRH2, METAP1, CUL4B, PKD2, VSTM4, TRPC4, RAB11A, MCM5, LDB2, HMGXB4, ABHD2, GPC1, MTFR1L, STAT1, BARD1, GNPTAB, COL3A1, DEPDC7, CD82, MRPL23, ADH1B, SUMO3, ISLR, DNAI3, CCHCR1, MCMBP, PLAU, SUGCT, MAGI3, ATP6V0E1, MVB12A, ABHD5, ELK1, ZNF184, CYB5D1, PRMT6, GLA, KANSL2, RAB18, SMARCA2, RASA2, EXOC2, FOXM1, PAPSS2, BTN2A1, TSPAN13, TSPAN10, CBX3, LBR, SLC52A1, OSBPL8, DDR1, HRH1, ELOVL6, PFAS, PSG3, CIAO2A, MRPL9, ANKRA2, CHN2, CREB1, MAOA, GABARAPL1, GDF15, POLE2, TDRD3, ASCC3, HTRA3, KLF2, TRIM59, H1-3, H2AC8, PSAP, TRIB3, ABI3BP, GPR155, ANLN, PPARG, ADH5, APOBEC3B, COG1, WDR54, RAB31, GHITM, ECI1, HERPUD2, METTL13, ENTPD7, SRSF2, NSD2, TTK, CLIC2, SMARCB1, POGLUT1, KLHL21, SAT1, KCTD3, ALDH9A1, VTA1, CAPZB, UGP2, CXCL12, PLPP1, SLBP, BCL7C, C5orf22, CD36, PRSS23, DOCK10, MRPL16, RABIF, EPAS1, CCNB2, TXNDC16, REXO2, TLR3, TNS2, H2BC21, POGZ, EMP2, PCOLCE, RFC1, ZBED5, RRM2, TSPYL1, MFSD11, ELOVL5, PSRC1, DCAF17, TOR1A, SESN1, PAAF1, TMEM248, FLRT2, CES2, CUTC, POLQ, PSME3, RFC4, ZNF337, MTHFD1, YIPF6, SRSF3, PRKCI, AEN, PRNP, CKS2, MELK, PLEKHB2, CD44, RACGAP1, MED30, UBE2Z, MIGA1, NSMAF, SLC35D1, PTEN, CADPS2, SMARCA1, SQLE, LDHB, SLC35E3, GSK3B, DTYMK, ALDH7A1, THYN1, TMEM59, AFF4, FLAD1, TEKT4, GABARAPL2, PRDX1, MFF, COL8A2, NCOA1, PRKAB1, HAUS1, CDKN1A, ADNP, ARPC5L, PDCD6IP, ELOA, OAZ2, MALT1, NTAQ1, FZD6, C1RL, OXCT1, BAIAP2L1, AGPAT4, PPP1R15B, ZEB1, RMDN3, IGF2BP3, ZNF638, DGKA, FBXO5, PRKAG2, NADK, GSTO1, IL17RB, ATG13, TRIM6, IFI16, TMEM138, CENPF, TMEM131L, ST6GALNAC5, DAD1, BIN1, MMP12, RAI14, RPL13A, NAGA, MT1M, PPP3CB, ARL8A, MKI67, TP53INP1, APOL3, FDPS, MAPRE2, CCL26, RNF144A, CAB39L, SNX5, SSRP1, MMP3, GINS2, CDH18, ACER3, FAM120A, HNRNPF, CELF2, RPP14, CNPY2, IP6K2, SACK1D, TP53RK, TIMM22, EVL, ISCA1, CERS5, KIF23, KARS1, RIOK3, YPEL5, NCOA3, PCLAF, MCM7, PLEKHO2, ITFG1, HMMR, KCTD5, NFASC, THBS1, SETBP1, TXNDC9, ZNF618, VWA5A, SPAG5, USP1, NFX1, GAS2L3, FGF2, B3GALNT1, USP3, DYRK3, HSD17B11, DCUN1D3, BYSL, UCHL1, UBQLN1, NRBP2, ZMIZ2, ABAT, SLC9A7, DNAAF4, EDEM3, SIGIRR, ZNFX1, IGF2R, MID1IP1, KCNK6, TEPSIN, ABL2, MCOLN1, SVIL, WDFY3, KITLG, RABAC1, ZNF416, TMEM18, NCSTN, CEMIP2, FAM199X, KIF3A, PGRMC1, ELL2, PSMB9, STX16, PRC1, TNFRSF10D, YBX3, YES1, TMEM127, GPHN, CBX5, FAHD2A, TNFRSF10C, TUT7, SF3A3, ACSS2, FOXP1, CRBN, PRKAB2, KRT34, HAUS4, FTH1, SLC9A9, NFKB1, HSPH1, HSPA4L, CALHM2, KCTD18, CDCA5, RUVBL2, PHPT1, YEATS4, XPC, PYCARD, EMC1, MT-ND2, USP13, TOR1AIP2, TCP11L1, UBAC2, EPG5, GBP2, GLT8D2, PLXNA3, HRAS, PAFAH1B3, BUD13, RIC1, PPIF, CFAP68, USP9X, VWCE, LGALS3, PSIP1, TIMP3, PUDP, XRCC1, DMAC1, PPP2R1B, PLK1, GAS6, KHDRBS3, PROSER1, TUBA1B, ZNF605, TMEM167B, SPSB1, ACOT8, MTMR4, UBE2E1, AXL, TMCO6, CRY1, STARD5, ETFDH, H4C8, PPP1CA, C1QTNF1, ARL13B, TREX1, DLGAP5, STAG1, DPYSL2, YWHAG, PLP2, ARL8B, ZNF395, SGCB, EPB41L2, SMDT1, PCBP2, TCF4, PAPPA, PLIN3, ADRM1, ATF7, SCLT1, RETSAT, ANP32E, RPL22L1, SLC35B4, OSBPL3, RAB3B, SRXN1, TMEM168, COL5A1, CEP19, PRIM1, BLOC1S2, TSR2, LTO1, PARP1, DPYSL3, SKP1, GPSM2, CDK6, PINK1, TRAP1, ZNF575, SLC9A6, EVC, SLC18B1, TPX2, FAM241A, CEP70, GPBP1, KIF3B, PCK2, ADIRF, PTN, TMEM245, SERPINH1, PSG9, FBXO11, MTMR1, EXOSC8, FKBP4, SYNGR2, SHQ1, BRF2, NUP54, SLC44A2, DNAJC6, AK3, EXPH5, SLC35F6, H3-3B, BCHE, B4GALT6, PLCB4, PGM2, PAFAH2, AVL9, TELO2, STAM, ETNK1, PLK2, PSG7, EIF2B2, NDC80, ASTN2, NFIA, ATOSB, C3orf52, PCOLCE2, DGKZ, MKLN1, CLCA2, TAF13, GOLGA8B, SPATA18, NPDC1, BICD2, TPM1, TMEM68, MSRB3, METTL8, MYLK, ANXA11, TRIM32, PTGFR, SRSF4, BTN3A3, SHMT1, ATOX1, H2AZ1, UMPS, ZDHHC6, ALG13, SELENOH, ODR4, PPL, SKAP2, DPH3, SS18, KLHL27, PTMS, PPT1, WWC3, PTPN1, TULP3, ASF1A, PLA2G15, NAPRT, HMGCR, H4C3, LACTB, OXSR1, FZD1, PSME1, GORASP2, ERCC6, TCF3, CD46, TNFRSF12A, TM9SF4, LEPROTL1, NFAT5, TGFBR2, CDKN3, DHX40, PPP2R5B, VAMP1, PPM1D, PIDD1, METAP2, PAQR8, CCNI, OSBPL1A, BLMH, SULF1, THBS2, COQ2, ARL6IP1, ZNF274, ACTL6A, SLC38A2, ADIPOR1, TLE4, STX12, POPDC1, NR2F2, TEX2, GFM2, PCCA, PPP3CA, NMI, NDFIP2, SLFN11, RTL5, TMEM106C, NPLOC4, DHTKD1, ATP1B3, CASP7, TMT1A, ZNF622, PFDN4, H2BC5, BRIX1, TSPAN6, ZWINT, RANGAP1, ZBTB43, MOSPD2, BBLN, CD9, EEF2K, PTPRF, FAS, WAC, SCCPDH, TCF7L1, TIMP1, CPSF6, MGMT, CREB3L4, SERPINE2, RRAD, PBK, MYO6, CIT, COMT, CRYZ, RBM17, POLR3E, HSPB3, FHL1, GAPVD1, ACTR10, PARD6G, LRP11, DCBLD2, NBEAL1, SLC11A2, AURKA, SERTAD1, SLC33A1, CDH10, IMPA2, PGM1, RPUSD4, IFT20, ARHGAP22, CTBP1, NAPB, ERLEC1, PPP1CC, GPR107, EDEM1, BORA, DNAJC16, FSAF1, MIS18A, CDC42SE2, STYXL1, CEP55, DTL, SMC6, CAND1, HPS5, SRSF7, KRT222, MAGOH, AKNA, PMPCB, AP4E1, ADAMTS5, ACY1, TMTC4, ANKLE2, SLC25A4, PRTFDC1, AKR7A2, FZD7, UNG, NGF, FAM217B, COL6A3, GLRX, TBC1D8, PAG1, KPNA1, ZNF367, NOP10, YAP1, TSPYL2, RALGAPB, CPNE2, TGFB1I1, BRCA1, DUT, RND3, STX6, ZNF512, PRPS2, STMN1, MTIF2, HMGCS1, SLC35A3, AACS, ENOX1, RPAP2, TRA2B, CLU, ECH1, RPS6KA5, PPP1R3C, CLPTM1L, ATP6V1D, SEL1L, CDCA2, AMPH, BLCAP, EI24, ACAT2, ALCAM, PIGC, SLC4A7, TRERF1, ARFGEF2, CPEB4, VPS39, PLSCR1, STC2, SOD3, NCOA7, POMGNT1, CSTF2T, DYNC1LI2, RSBN1L, SENP5, ARHGAP26, GABBR2, ORC6, MIEF2, PTPN13, SH3RF1, HNRNPA1, FN1, HLA-DPA1, ATP11C, ARSA, PRXL2C, LDLRAP1, KIF2C, UBE2W, GALNT11, RORA, SPATA2, SMPD1, SRPX, ZNF627, DEK, OLFML2B, DDX46, BAG1, PTPMT1, TRDMT1, COBLL1, PTGS1, ATP6V1G1, NIPAL3, HAGH, PLEKHA5, NASP, SUPV3L1, STAG2, CD302, HACD4, GOLM1, BTBD10, CEPT1, SRPRA, SERPINB2, APPL1, TTC27, GINS1, CALCOCO1, CACNB3, ARRDC4, EIF4A3, SH3GL1, CTSC, APH1B, GALNT16, THAP11, FAR2, CASP1, TMTC3, RYBP, OSBPL5, ATP6V0B, LPXN, PSMB8, GALNT2, TUBB, KIF22, STOML2, PIGG, ATOSA, GOLT1B, CDC14B, TCAIM, FXR2, MGAT1, KMT2E, GUCY1B1, SH2D5, RAD51, ST3GAL5, BCL2L12, P2RX4, CIZ1, SESN2, LGALS1, TRAF4, HOXB7, DIPK2A, IFT52, PXK, CDKN2C, MAP1LC3B, PSMC4, ZC2HC1A, PXMP2, CYLD, KCTD12, PODN, SLC35D2, PEG10, CDKN1B, STAT4, IDS, VIT, GDF5, DPT, INTS7, CLEC3B, RBM18, DOCK11, GFPT1, PIGP, GPX1, SLC30A6, S100A13, FRMD6, PSD3, BCL2L13, PLK3, AASDHPPT, HEPH, MNS1, IPPK, NCAPG2, NADSYN1, PNO1, SLC6A8, RMI1, PON2, BRWD1, ZNF22, IDH3A, ZNF521, NCAPD2, IL10RB, PLA2G4C, RNASE4, CD59, STEAP2, DDA1, PPP1R10, RCAN2, MED16, MOB1A, SMARCD2, NAT14, DSP, DENND4B, CEP57, ASB6, CRIM1, CCNA2, NOP14, CZIB, TMEM217, AKR1C3, ZMAT3, CLCF1, KIF11, ETF1, TMEM35A, ISY1, PERP, DHCR7, NCS1, RGS10, MT1E, RIPK3, DNAJB4, LMBRD2, EIF4EBP1, VASN, CNRIP1, TONSL, OLFML1, RAB22A, FBXO9, DHDDS, VEZT, RAB5IF, RANBP9, CENPH, EIF2A, RNF141, NIPSNAP1, IRS1, PITHD1, IFITM2, TES, IL17RC, UBE2C, PLPP5, WDR18, PSMD10, GHR, ZBTB8A, MTG1, POLR2G, SSPN, FECH, ADCY4, MC4R, SUN1, SHCBP1, TMEM119, TK1, DECR1, RGCC, NAP1L1, LARP4, CHEK1, CSF1, CDCA3, H2AZ2, GALNT12, RRS1, CDC50B, MRPS27, GSE1, SLC22A4, FDXR, REV3L, USP6NL, FYRD1, BBS9, CCNB1IP1, AARS1, KIF4A, MMAB, MSMO1, PIGN, CISH, CDC42EP5, TRAPPC6A, KATNAL1, ZCCHC24, PHF3, SHMT2, HMGN4, NFE2L1, RAC2, ZC3H8, KCTD1, AKR1A1, ETHE1, THRB, COL13A1, BNC2, CDC50A, SPP1, TLK1, PTMA, PRPF38A, SGCE, ARHGAP24, STOM, HCFC1R1, DNAAF5, KCNJ8, HCCS, MCRIP2, DBF4, TTLL13, SEC61A1, SLC30A1, NFIL3, CFAP20, TCEAL1, ATP6V0C, ACOX1, MTMR2, XBP1, ABRAXAS1, PPP2R5E, SERPINF1, CARD8, DUSP3, AGTR1, MTRR, ZFR, BAMBI, TMEM176B, RAB34, TBX15, TM2D1, HADH, PTP4A1, GASK1B, SOD2, ZNF691, UTP25, TMCO1, TACC3, TMED4, TCEAL7, BPGM, PJA1, SLC31A2, CLCC1, MORN4, BCL2L1, SECTM1, SKA3, RNF19B, BAALC, NINJ1, ZNF432, SCOC, CENPN, LTBP4, ATP5PO, EEA1, STK17A, SNX9, GBP1, THY1, NIBAN2, DNAJB14, SLK, IFNAR1, MZT2B, VIM, ORMDL3, PHLDA3, AKIRIN1, CDC20, DGKI, NT5DC2, PRKAR2B, MTARC2, PDLIM1, EIF2AK3, SULF2, DCTN5, PTS, MR1, MMAA, DAGLB, FEN1, ZCRB1, EAF1, LONP2, WLS, DTD2, JKAMP, ECPAS, ADD3, SGMS2, ANKRD29, GALK1, LRIG3, CCDC28A, ADAM33, SMAD1, SLC41A1, ANKRD37, FANCE, ZMYM6, NME7, IL13RA2, BEND6, RNASEH2A, ADGRA2, TBC1D5, CHST10, NAV3, ATP6V1H, GUSB, CLGN, RNF114, LAMB1, RNF138, BTG2, TAOK1, APOD, ZNF317, JAG1, MCM2, DDIT4L, TCTN3, SSX2IP, ZNF672, SMC4, ADAMTS1, MFSD1, TNFAIP1, IDUA, NHSL1, IRX3, MAGEH1, GGH, CDC45, WIPF1, USP38, SAP30, UBALD2, MCEE, NXN, BIRC5, DVL2, RNF112, CFDP1, SYTL2, COPS4, UBE2A, PPFIBP1, MSX1, C17orf58, DAG1, B4GALT3, CNTN3, GMNN, FANCI, POLG, FAM167B, DALRD3, SLC15A4, NSMCE4A, RFC3, STING1, ATP6V1F, AK1, ZFYVE27, TNFRSF10B, CCDC93, PAWR, ANK2, C6orf89, NUDT21, FSCN1, CNKSR3, SGO2, ARSB, LRRC15, CYB561A3, IDH1, GLRB, AKR1C2, CBS, C1GALT1C1, POLD3, FBXO33, TMEM9B, TSPAN3, NACC2, NABP1, RC3H1, SIL1, EZH2, C21orf91, ADSL, CLIP1, MPC2, HYLS1, SLC66A2, EXOSC4, ZNF280D, FGFRL1, BOC, SLC7A6, FBL, ATP23, IGFBP7, LAMC1, TCF19, PSG5, CBX1, SLC1A5, POLH, CENPW, H1-2, GLS, ID3, RAB11FIP2, RBM43, FOXF2, MRPL49, DDX24, UCHL3, MCFD2, ZNF654, COPS7A, CAMK1D, TRIM47, BTBD3, ARHGEF6, SIAH2, SLC2A1, CENPK, SH3BP4, MRPL10, EPOR, FAF2, ADAM12, CSAD, JCAD, AEBP1, TRIM22, SRP19, INKA2, FBXW7, PPME1, ERGIC2, PSTPIP2, NDNF, EFNA5, TXNRD1, EMILIN2, PRADC1, ALMS1, TRIP13, PPP2R3A, LIMK2, PIEZO1, PPP1R3D, TMCO4, SEC11C, DNAJB9, NMNAT1, DOK5, CLTB, IVNS1ABP, MDM2, KIAA1191, LYNX1, PHF19, FAM20B, GSTA4, ATP13A3, BAG3, SRI, ZNF79, UBE2G2, FARP1, MOSPD1, RTCA, VEGFA, SREBF1, ABRAXAS2, NPTXR, COX14, LSM7, ATG4A, MMP2, BZW2, PTGES3, ARF4, GSTM4, ATP9A, C2CD5, ANP32A, HPRT1, MVD, ADAMTSL4, SLC41A2, LRPAP1, MAP3K4, KHDC4, ASNS, ARFGEF1, PSMB5, APCDD1, TRIM23, SERPINI1, ELF4, CTDSPL, SKA2, RBBP7, TUSC2, FBLN1, CCDC51, MCM6, GM2A, VAPA, TUBA1A, CEL, CNST, AARS2, HSPB8, TMPO, TM9SF1, IGFBP3, LAMP1, GPN3, CERS2, TNFRSF1B, CAB39, WDR48, ACAD8, CREB3, WDR47, SUPT7L, RTL8C, SNRPB2, NAT9, TNC, NCALD, WARS1, CCND1, UBE2Q1, CLN8, PCNP, UGCG, TPRG1L, RSRC1, MVK, NUDCD2, GFPT2, FAM174A, CDCA7L, PEX11B, STIL, UBA7, NDUFAB1, KIF1C, DNMT1, MAP2K3, SMG7, LURAP1L, RBFOX2, PPP5C, MIEF1, TBC1D15, RSF1, NRG1, XPOT, NSF, TOR1B, STXBP1, DCPS, HMGB2, CDK4, ATRN, ATP6V1A, SGIP1, VPS54, TBC1D8B, BLTP2, ARL4D, PEX19, MPZL1, MOAP1, ORMDL2, TMEM123, ENTPD4, CYB5R1, GALNT5, DAB1, WDFY1, DNM1, NELFCD, HNRNPM, TNFRSF10A, PKN3, STRIP1, EPHX2
